Paper: PMC12465832 (part 1 of 3)
Gene lists read by software from the paper's tables and supplementary files (Rummagene). Names were converted to human gene symbols, whatever the organism studied; row order is not kept.

Column: 40659_2025_642_MOESM6_ESM.xlsx-Table1_PvsNO_DA_RNAs-Unnamed_3; 40659_2025_642_MOESM6_ESM.xlsx-Table3_NO_HvsL_DA_RNAs-Unnamed_3; 40659_2025_642_MOESM6_ESM.xlsx-Table5_P_HvsL_DA_RNAs-Unnamed_3
Genes (226): AKR7A2, SRSF3, SLC25A5, RTL5, RARS1, AK9, NOP10, RETREG3, UBE2R2, RP1, RAC1, RIPOR1, PIK3R3, CFAP52, SLC15A1, LGTN, ELP1, TLE1, ITPR3, HARS1, MACROH2A2, UBE2E1, AP5M1, CYP27A1, ROCK1, EZR, VARS2, GAREM2, NDC1, GNAQ, MAP3K19, SEC22B, TOGARAM2, TNS2, UTP4, NKX2-2, ZBTB18, SGF29, RXRB, DOP1A, SELENON, ATP2A2, ELOC, HACD3, ADGRA3, DNAH11, CAMSAP2, ESPN, GCN1, EIF2S3, HDHD5, BCL2L2, MINAR2, NTAQ1, ZNF345, BPNT2, TUBA1A, SHTN1, NARS1, PPP4C, GUCY1B1, EPRS1, TIMM23B, GYG1, P3H3, DEPTOR, NOS1AP, CENPC, YBX1, PLA2G6, POLR1F, SELENOM, CENPF, ITPRID2, PLPP3, SARAF, OBI1, MARCHF5, CNOT9, WASHC4, LARS1, SLC71A1, ZPR1, SQOR, MTERF3, SPP1, SLC5A6, AARS1, SRP54, ATP5PB, TARS1, NOMO2, DRC7, RPSA, H1-4, TM9SF1, CFAP91, ERBIN, NAT1, DYNLT2B, LRATD1, HOXB7, UQCRC1, MINK1, ZNF354A, ZNF106, USF3, SRPRA, FKBP3, DNAAF6, HNRNPC, MTREX, MYLK, VARS1, ADSS2, GSTM4, CFAP45, PKD2L1, TNFSF10, DMAC1, ZKSCAN3, RPL17, CYRIA, SELENOK, SERPINH1, MICOS10, GRK2, COP1, KLF5, ODAD4, IFT70A, FHIP2A, PABIR1, PCLAF, ZNF212, GAPDH, CFAP53, DNAAF10, ANKRD26, MRPL15, HPRT1, ACOT2, KBTBD7, ATP5F1A, ACOT1, HINT1, ZNF568, UHMK1, TENT5B, IARS1, ATP5MC3, EGR1, ALDOB, ACVR2B, TRIM39, QTRT2, ARFGEF3, TPM3, RO60, CAVIN3, NXPE1, PPP1CA, THAP12, RETREG2, FZR1, TENM4, ZNF684, CEP85, SGO1, SVBP, EIF3C, RAB2A, RANBP2, RIDA, CDK14, SLC12A2, KIZ, HSP90AB1, RETREG1, NPAT, CAVIN2, DDX11, HACD2, CIAO2B, KAT2A, FAHD2A, ATP5F1B, H2AZ2, NXPE4, ATP5IF1, ATP2B1, CFAP44, MARCHF6, AIMP1, PEBP1, ZNF621, NAXE, JADE2, PATJ, SLC9A1, NUP58, SELENOP, ELAPOR1, ICE2, CAVIN1, CACNB3, CNOT11, DYNC2I1, KRT19, DARS1, MTSS2, HERC6, GUCY1A1, SGO2, TRIM26, PLPP6, ELOA, ADGRL3, IGF2R, SELENOT, SNX18, ATP5MC2, HK1, KLHL42, TOMM70, CCND1

Column: 40659_2025_642_MOESM6_ESM.xlsx-Table2_SOTA_H_PvsNO-Unnamed_1
Genes (26): MYO1D, AHDC1, FRMPD3, TRIM29, CCDC88C, TACSTD2, KIT, HIVEP2, KDM6B, PNP, PIH1D2, SATB1, WDTC1, GAREM2, RERE, XPR1, MYO5B, NBEAL1, ITGA3, CXCL16, CCDC112, GOLM1, TENT5B, TP53INP2, RASSF9, MGAT3

Column: 40659_2025_642_MOESM6_ESM.xlsx-Table2_SOTA_H_PvsNO-Unnamed_2
Genes (60): ABCC1, ARMC3, IRX3, SHROOM3, CCDC69, PI4K2A, DNAH5, OVGP1, KRT82, NIM1K, TSHZ1, INAVA, DRC1, TACC2, KCNK12, ARL6, ARAP1, YPEL2, ARHGAP27, PCLO, PHLDA3, IFT57, DNAH1, PEX6, CALCOCO1, SPRYD3, DNER, SMAD3, WDR19, ITGB5, ACAD11, EFHC1, DNAH2, PRR13, CFAP221, MYOM3, ULK4, B4GALNT2, KIZ, BBS1, EHD4, CD109, NOL4L, MAML2, SPAG1, PKP2, TAPBP, SPINT2, MYH9, PDIA5, DNAL1, JADE2, LZTFL1, FAM13A, HIVEP1, DSP, OTUD7B, ZNF704, TBC1D9, ZMYND10

Column: 40659_2025_642_MOESM6_ESM.xlsx-Table2_SOTA_H_PvsNO-Unnamed_3
Genes (167): RGS22, RHOC, CAMK2N1, ZMYND12, POMC, CCDC180, TEKT1, STC2, RAB6B, PLXNB1, CFAP53, DNAH7, LRRC51, B2M, ALDOB, ANKRD29, TMEM212, CCDC102A, RARA, PDZD2, AMER2, JHY, ANXA2, EGLN3, NPR1, MAP1A, DYNC2H1, SPATA17, CTSF, CFAP52, DYNC2I1, SFXN3, LAPTM4B, CFAP144, MKX, CIMIP2B, IFT27, UNC119, GRIN3A, SPAG17, ECE1, CFAP91, ALDH1A2, FAM216B, LRRC23, GNAI2, HEY2, MYCBPAP, CFAP69, SPAG16, WT1, JDP2, DNAJC27, TEX9, DNAH11, CHST1, CCDC146, PTPRU, SLIT3, SNTN, NES, DNAI1, DNAL4, PHTF1, GAS2L2, ENDOD1, AKAP12, ODAD4, ERGIC3, DNAH6, HYDIN, ZYX, DNAH9, RBP1, CCND2, MAPRE2, MAP3K19, DHRS7, CYP27A1, CREB3L1, FAM81B, CIMAP3, VWA3A, TSPAN1, ANKRD66, TPPP3, SYNPO2, NENF, VWA3B, CAPSL, CATIP, PIM1, CFAP44, TOGARAM2, AKR1B1, SPAG6, ANKFN1, LIX1L, SH3RF3, CAVIN1, HEG1, TNS1, CSRP1, CCDC81, TMEM232, SEMA3F, PINK1, PLD5, MNS1, RCN1, NLRC5, ATP2B4, BICD1, DDR1, PHF24, GAS1, DNAH3, TBX2, GPX3, SPA17, WDR86, CAVIN2, MGAT5, CFAP45, NPY, MSN, ARHGEF17, SPAG8, TNFSF10, HOXC4, STOX1, ZCCHC12, DRC7, WDR49, CFAP126, ENKUR, IRAK1BP1, DAW1, NRIP3, DNAAF6, CCDC39, IQCK, SPEF1, BARX2, ITM2C, AK9, DTNA, GORASP1, HDAC9, DRC5, GATA6, PRELP, PLEKHG2, SNTB2, FGD5, TEKT3, SLC36A4, BCL2, MFAP5, KCNH3, DNAJB13, MREG, RSPH3, CHP2, MMP7, CHCHD6, ZHX2

Column: 40659_2025_642_MOESM6_ESM.xlsx-Table2_SOTA_H_PvsNO-Unnamed_4
Genes (129): NTN4, ATP1A1, JUN, TMSB10, ATG14, AMOTL2, ABTB1, RARRES1, NCKAP5L, ZNF385A, NR1D2, HOXB2, AUTS2, ADIPOR1, CREBL2, TTN, DUSP1, RRAGD, CST3, MYO1C, DIPK2A, TCN2, VAMP8, PM20D2, SSR3, JMY, SERPING1, SYNPO, IER3, CAV2, HFM1, BLOC1S6, SCMH1, NFKB2, LMO2, DYNLT3, MOSPD1, CD63, FOXO4, RPL39, PLEKHO2, GIGYF1, SLC46A2, SSR2, YPEL3, RPL31, SELENOM, DYNLT2B, TXNIP, ZNF503, S100A6, AJUBA, PON2, NFKB1, TAX1BP1, TCTA, DTHD1, SLC15A2, INPP1, SPAG7, FBXO32, SQOR, ZFP36L1, TF, SELENOK, RNF181, ATRN, GUCY1A1, AKAP14, PNRC1, RASSF8, TMBIM1, DLX1, HOXB5, RPS23, CGN, CDKN1A, BCAS3, TPT1, SYTL4, RAB28, LAMA4, RPL26, RPS27, MET, CFAP418, RPL24, PIP4K2A, IGSF8, PRR15, NUB1, RARG, TNS2, YPEL5, TRIO, CAMK2D, MT3, ANXA1, RPS12, S100A11, WWC2, GABARAPL1, TMEM106B, VAT1, CFB, KLF12, GAB2, PROSER2, GABARAP, PKHD1, VMP1, RORC, CDS1, CCDC82, AGAP3, TRIM8, AKT3, TMEM43, SDCBP, OTUD1, RPL9, PKHD1L1, HSPB1, BTG2, CAVIN3, SAT1, CBX7, DNAJB4, CSN2

Column: 40659_2025_642_MOESM6_ESM.xlsx-Table2_SOTA_H_PvsNO-Unnamed_5
Genes (201): PHGDH, PRDX3, DDX21, RFC5, NUP210, DBR1, LTV1, HROB, RNMT, AZIN1, PGK1, KIF5B, GEMIN4, FAM120A, SMC4, SSB, HNRNPA3, GTF2A1, ZGRF1, MOB1A, XPNPEP1, TIMM8A, PGAM1, SSX2IP, LMNB1, GSR, TYW5, MBNL3, NXPE1, TC2N, NOP16, MRPL9, PPP2R1B, UTP18, CTDSPL2, CMTM5, FANCB, BUB1B, DRG1, DLX6, LUC7L3, STOML2, ELAC2, NDC80, MMGT1, PCYOX1, STX12, ARHGAP11A, NCBP1, RPS6KA1, KLHL14, MTBP, PDSS1, NUP205, MZT1, CTH, DUSP16, MTAP, AP1S3, MARK1, RRP15, KNSTRN, CBFB, DNA2, CHP1, NOPCHAP1, CDKN2C, ZFP91, POU2F1, MMS22L, ARGLU1, HSPA4, WDR82, OSTF1, SLC35G1, KHDRBS3, SPP1, BPNT2, CCDC3, RBBP7, NUP58, PLCB1, DCK, NONO, PDE12, MRPL35, MANF, DROSHA, KIF20A, ACAD9, MEX3A, MTR, CNN3, IFNG, ERCC6L, SLC6A2, ALDH4A1, ETF1, SNAPC3, SMC2, SLC2A12, CPSF2, PRPF19, GFM1, RBM25, GNL3, CARNMT1, ESR2, PHLDA1, MED28, DHX15, CENPC, PDK1, NCAPG, ATR, SPC25, NHLRC2, CCDC77, MAK16, MMP26, HNRNPL, GNG4, NCAPD2, SPTSSA, GOT2, PLCL2, ARHGAP24, CTPS1, GSTCD, POLA1, FOXRED1, PRKCI, SASS6, KIFC1, POLE2, LIN7C, E2F1, RSU1, UBE2K, EIF2S1, EIF1AX, NAMPT, OXCT1, DBF4, NID2, MTHFD1L, KPNB1, ARL4D, CDK6, MAPK1, RAD23B, DLAT, YWHAZ, EIF2S2, DLX5, FBXO5, EIF2B2, PRPS1, WDR12, NT5DC1, KIF11, MAPK1IP1L, ATAD2, LRRC58, PPM1H, ARF4, BCKDHB, RAD54B, CNOT9, YKT6, SMS, MSX2, NARS1, MAPK4, PSAT1, ATP10A, NDC1, GTF2F2, SNTB1, BUB1, CAND1, EIF2S3, USP53, CASP2, CKS1B, SLC26A7, NUP54, THOC3, F3, AMD1, ETNK1, NUP160, RRAD, ERMN, SOCS4, NOC3L, POLD2, BDH1, FMO1, MUC15, PREP

Column: 40659_2025_642_MOESM6_ESM.xlsx-Table2_SOTA_H_PvsNO-Unnamed_6
Genes (220): PHB2, SPIN4, ACTA2, PFN1, DHFR, H1-1, GAS2L3, ASPM, MXD3, PPP2R5E, FKBP3, CENPA, PANK3, PLK1, PTMS, IMPDH2, OTUD6B, MARCKS, PPP1CC, ZRANB3, ZNF367, CS, KIF18B, GARS1, HMGN5, MRPS5, SRSF1, POP5, ATP5F1B, GEN1, ETNK2, TIPIN, OTULIN, SKA3, SNRPA1, LACTB2, SLC35A4, TDG, PLAA, MCM6, DPYSL2, TMEM64, RCL1, PDSS2, GPR180, SF3B1, NEIL3, FKBP4, NUS1, RNF149, KIF22, SMARCC1, METAP2, CENPF, UBE2I, PSMD14, NDFIP2, SOX7, VCP, RAB3IP, TMX1, ATP5MC3, USP13, CAT, FUCA1, MRPS28, RYBP, RAPGEF5, PPM1B, E2F2, HNRNPAB, PSMA1, NCAPG2, RPF1, POLQ, RAD51, KIF14, CAPN6, TRAIP, PNPT1, TYMS, FANCM, HSPD1, HNRNPC, E2F7, RMI2, MTHFD2, HSPA9, AIMP1, TMEM33, NUP155, CCNB1, PKP1, NDUFV2, LRRC59, PGR, ATP5F1A, EIF4E, MRPS24, NSL1, RUMY1, SRSF3, VCL, LSM3, FDPS, PGM5, PRRC2C, PSMD6, ESCO2, SOX17, HELLS, SNRNP40, PPIA, WDHD1, HMGA1, EFS, SLC25A32, CCNC, SNRPF, LRRC40, EIF5B, RRM1, SYPL1, CDK1, MDH1, LBR, MGLL, UBE2N, HNRNPDL, PRIM2, CA4, PAICS, DACH1, BYSL, H2AZ2, EIF5A, PCNA, TCF19, RMDN3, MAOA, CDC7, HIBCH, RCC1, MTHFD1, TAF1D, GTF2E1, DDX5, FUNDC1, SF3B5, MRPS25, DEPDC1B, RPP30, DDX39B, PSMC6, RHOBTB3, SGO2, MTHFD2L, SUV39H1, MAD2L1, USP14, SLC25A11, DNAJC9, ITPA, SGO1, DLGAP5, PSMD3, TOP2A, HINT1, LIN9, STIL, MCM4, BRIP1, TUBB, TUBA1B, NUCKS1, ESPL1, CKAP2L, GOT1, ZRANB2, RPIA, ADH5, NPM1, CKS2, PA2G4, GCN1, TFRC, VDAC2, MCM5, GCSH, OGFOD1, ABTB3, CCNB2, GPHN, SSRP1, PCLAF, HPRT1, NCALD, IDE, LYPLA1, SLC16A9, TRAM1, SLC30A5, NTAQ1, IPO11, INTS2, MRPL16, ILF2, TMTC4, DBI, LPL, KBTBD8, RRS1, DCUN1D5, CEP85, ALDH1L2, SELENOH, ZDHHC21, ANP32E, CCNA2, MAGT1

Column: 40659_2025_642_MOESM6_ESM.xlsx-Table4_SOTA_clusters_NO_HvsL-Unnamed_1
Genes (36): CAND1, BLTP3B, WDR43, G3BP1, NEK7, GABARAPL1, RIOK2, SEPHS1, SUCLG1, HSPA9, WASHC4, CAMK2D, SLC25A13, AASDHPPT, POLA1, LGALS3, UBA6, NADK2, MAPK14, MED13L, SNAP29, TOX4, KLHDC2, UHRF2, SAMTOR, ZNF24, EIF3J, RB1CC1, ETNK2, QSER1, TAX1BP1, SPOPL, TOMM70, SP3, ATXN7L3B, CCT2

Column: 40659_2025_642_MOESM6_ESM.xlsx-Table4_SOTA_clusters_NO_HvsL-Unnamed_3
Genes (5): NMD3, WDR82, PNPLA8, KLHL11, MTUS1

Column: 40659_2025_642_MOESM6_ESM.xlsx-Table4_SOTA_clusters_NO_HvsL-Unnamed_5
Genes (6): ALG13, GPATCH2, RAB3B, PPP2R1B, ASF1A, FZD3

Column: 40659_2025_642_MOESM6_ESM.xlsx-Table4_SOTA_clusters_NO_HvsL-Unnamed_6
Genes (83): ODAD4, KRTCAP3, LZTS2, BPI, TTC39C, CCDC170, DLGAP4, KRT82, DUS3L, SLC5A6, RNF123, CCDC88C, BBS1, PTMS, RGS2, ARMH4, DALRD3, ST14, CHPF, LRATD1, KCNIP3, PGM5, RNPEP, ABHD14A, VPS72, NUMA1, RASL10B, CMTM4, EPHB3, SMG5, CHST1, LMNB1, SHISA2, RAPGEF3, CDK18, PAK6, SF3B2, SLC34A2, MCM5, GAREM2, SPEG, ENTREP1, INAVA, EPCAM, ABHD16A, SPINT2, PLBD1, EMP2, UNC5CL, SMAD7, IHH, SULT1C2, TIE1, VIPR2, MMP15, LRP3, KLHL42, ALPL, WEE1, KAT2A, RPS6KA1, CALB2, TSPAN7, KCTD12, ARAP1, CD82, FOXA2, CADPS, XPC, SLC16A11, PCDH10, DRC10, MANF, SDC1, NUP210, ERBB2, BCOR, PATZ1, PDIA3, DRC7, PLEKHA6, PLEKHG5, SLC11A2

Column: 40659_2025_642_MOESM6_ESM.xlsx-Table9_Comparison_H_and_L_P-NO-Unnamed_1
Genes (141): HIVEP2, RPL39, DACH1, RPL24, RARG, KIF22, CEP85, SNAPC3, CBX3, LMNB1, SSRP1, CCNI, RARRES1, TRMT112, PROSER2, DTHD1, MXD3, H2AJ, UBE2I, MTBP, SPAG7, CFAP418, HOXB5, ITPA, GCSH, GNL3, MET, TMX1, TRIO, KLF12, RRAD, CCDC112, E2F2, GUCY1A1, HNRNPA1, TCTA, RAD54B, FOXRED1, PHLDA1, PRR13, MRPS5, HNRNPA1L3, MRPL9, NBEAL1, SQOR, FBXO32, MANF, SPC25, RPL34, GPR180, AKAP12, LTV1, RPL35A, MFAP5, MDH1, NFKB1, SMARCE1, IFNG, ZRANB3, MRPS28, BLOC1S6, PIP4K2A, CGN, GEMIN4, TNS2, TYW5, XPR1, ARHGAP24, LAMA4, SLC35G1, MRPS25, MRPL16, UTP18, IFT27, MTHFD2L, NTAQ1, AJUBA, DCPS, H4C16, ARGLU1, NR1D2, SLC6A2, ACAD9, ATG14, ATP1A1, ACAD11, PON2, GCN1, CENPC, RASSF8, HNRNPA1L2, MAGT1, ETNK2, PI4K2A, GSTA1, ATRN, ADIPOR1, RMI2, ZNF207, GTF2F2, CHP1, INPP1, AKT3, RBBP7, CDKN2C, SCMH1, GORASP1, AIMP1, DYNLT3, TMEM106B, NUTF2, PTMS, FOXO4, GFM1, DPYSL2, RPS6KA1, CAMK2D, PPIA, SNTB1, MTR, IPO11, DNA2, EWSR1, NUP210, MEX3A, MRPS24, BCKDHB, DCUN1D5, ACTA2, ELAC2, PGM5, SLC30A5, SPIN4, YPEL5, FANCM, DUT, DRG1, TMTC4, SYTL4, TAX1BP1, RMDN3

Column: 40659_2025_642_MOESM6_ESM.xlsx-Table9_Comparison_H_and_L_P-NO-Unnamed_4
Genes (748): TSC22D4, SH3BGRL2, SNRPG, USP34, SMAD5, ARFGEF3, INTU, MED20, SLC16A11, ZC3H15, KRT7, BPI, GNG11, BLMH, THUMPD1, RTL5, PDHX, ZNF106, SMARCD2, PRKAR2B, LEMD2, CCND3, GAR1, MIB1, GNA13, GLUD1, GPNMB, SALL1, UBA6, TRPM6, PUS7, SUCLG2, SMARCA5, SEC23A, SEH1L, CRYL1, NFYB, SEL1L, BCOR, ATAD1, ENTREP1, CRYBG3, EPAS1, TTC14, ATP2B1, PPTC7, ROCK1, LAMB2, PAX8, ZNF608, SMC3, STK10, PYCR2, MEMO1, NUDC, CMTM6, HABP4, CAPRIN1, PCDH10, HSPB8, USF3, IPO9, SOCS6, CNOT12, FBXO27, KPNA1, TIPE3, ATF2, NRAS, PHIP, MED13, ATF4, TCTN1, FH, AMACR, MRPL50, TMEM115, PPP4R2, DHDDS, SCCPDH, PMF1, MTMR10, TOX4, LIMD1, NHSL1, TAF15, EPRS1, SPRYD4, RBCK1, DLG5, CUL7, AGFG1, LRP2, SOX9, RPL26L1, REST, WNT7A, LDLRAP1, MDC1, OAZ2, NDUFS1, DHX33, PTCH1, TRMT10C, SGPP1, OTUD4, HSD17B10, GALNT1, ZDHHC24, HEBP1, PDCD6IP, UHRF2, PPP3CB, SNX22, MRS2, NEIL2, EIF3J, MPHOSPH8, PSMD1, EI24, RPRD1B, OSBPL1A, EPHX1, TMEM184B, PER1, SH2B1, LRP10, CSTF2T, TIMM17A, ARMC9, MTREX, NUDCD3, NUFIP2, WDR43, LMNA, POLE4, DCAF8, RITA1, CSNK2A1, RPS4X, RC3H1, XPC, KCNIP3, HEATR1, CLNS1A, RALA, APAF1, INO80B, MNDA, RAI2, TOMM70, RRBP1, RPA1, DMXL2, PFDN5, PECR, STX18, QSER1, NUMA1, MRPS16, ELK4, PES1, TGFBR1, SCAND1, HINT3, AHCYL1, FBXO28, MLLT3, TSLIG3B, RFK, SDC3, FOSL2, PSPC1, TDRD7, G3BP1, ARHGEF26, ESF1, CDC50B, DRC10, TOP2B, PIP4K2B, LIG3, CWC15, ARPP19, IHH, ZFP36, SEPTIN10, RPL7L1, NDUFB4, PSMA2, CGGBP1, DDX56, PDHA1, BOD1L1, NIP7, SPARCL1, AZI2, TRPM7, CALB2, PTBP3, SH2D4A, GIT1, PSMD7, TGM2, CDCP1, FAM177A1, P3H3, CCT2, AVEN, RBM41, PAXBP1, CA2, POP1, ZKSCAN8, PLEKHA6, PPIB, UBR3, TUBA4A, DCTN5, PPAT, SEPHS1, PAG1, CUL5, YAP1, PUS10, RPS29, ACTR1A, TBC1D23, ASCC3, MAML3, SH3BGRL3, SEC62, LSM11, EXOC6B, CCNL1, BLTP3B, KRT18, CASZ1, CCNJ, LARS1, PTGER2, TSR1, TMEM170B, HNRNPH2, PAM, QKI, MAP3K15, GBE1, STARD7, ENAH, NAA20, TMEM132A, OLFML3, SELENOT, DBN1, GNAO1, PSMA5, RPL22, STK39, FNBP1L, TIAM2, UCK2, LAPTM5, EMP2, PLXNA1, PDP2, MAL2, FZD1, AGPS, FEM1B, SF3B2, CUL1, SEC11C, SLC30A9, DHX36, RMND5A, ST14, DIS3, TPD52, RALB, DCAF7, XPO1, DHX29, ALPL, PTK7, SENP3, KCTD1, DTNB, KCTD11, IARS2, NDRG4, LCP1, RRP8, ASXL1, FZD3, IFFO2, MAPK8IP1, ATP5PB, LTBR, SNTA1, ERCC6L2, MTSS2, RHOG, HUNK, TAGLN2, IKBKE, QSOX1, YPEL1, CNNM3, CTSB, SETD2, SOX4, INHA, PSMD10, POLR2D, DESI2, MINK1, GSTO1, EEF1E1, ACSM5, NMT2, SMCHD1, NEURL1B, EIF3F, ADD3, SLC35F6, GLS, PPP1R9B, ATRX, USP39, MYO9A, OSBPL3, THAP12, CCDC71L, USP8, USP33, SLC25A5, FARSB, CHD1, SH2B3, SDC1, NME1, ZNF652, ERBB2, SOD2, NISCH, ATMIN, EPN3, UNC5CL, CCDC170, PSMD2, SNRPE, APPL1, PPP3CA, PITHD1, GRK2, PFKFB2, ADAMTS1, SMO, SUOX, SLC5A12, GTPBP10, ZFYVE16, CD82, SCAF11, CLASP2, RHOT1, UNC119B, PAFAH1B1, UBR1, CERS6, DNTTIP2, PARL, KATNBL1, ZNF281, DALRD3, TAX1BP3, TAF2, IGFBP5, NRIP1, USP7, MED13L, WASHC4, FBXL14, CDC23, PLEKHG5, LRRC1, RABEP2, IRS1, SLC25A35, NUDT3, ARMH4, SEPTIN11, SLC25A13, CLIP4, ZFP36L2, SHISA2, FAM133B, TMEM98, QARS1, MRM1, TMEM167A, TMEM63B, SDHC, PKN2, PLBD2, EGR1, PSMB8, STRN, SNX2, SNX4, UBR7, CFAP298, ZBTB47, SHROOM1, SUMO1, TAOK1, PTPN23, KCTD12, KCTD3, CDK18, GLRX, CCDC15, SLC34A2, YOD1, S100A14, STAT2, PDLIM7, TFAM, PAWR, PRPF40B, HSPA8, TTC7A, RINT1, ATXN7L3B, CLDN12, UBAP2, KDM3A, SLC44A4, GPATCH2, RAB43, TNFRSF11A, PRKD3, SPEG, TBCC, AQR, NTPCR, IQSEC2, INO80D, APBA1, PSMB5, RALGAPA2, C4A, COL6A2, FAM174A, CLDN2, ADO, PPP2CA, WIPF3, SPAST, MRPS14, SUCLG1, DLD, ATF1, ARFGEF1, KLHL11, NUDT14, SELENON, EEA1, BTBD7, CACNB3, GNAI1, ASF1A, STYX, RARS1, MMADHC, SMC1A, AOX1, TARS1, THRA, CENPQ, ALG13, KIF2A, PARP4, SUPT16H, PDIK1L, MACF1, PLBD1, ITPKB, MTPN, MCMBP, CHMP4C, MUC1, GSTM2, LRPPRC, MLLT6, CUL9, RPS20, SMPD2, RGMB, DEPTOR, EZR, BRWD3, LPGAT1, PRPF40A, FBXO45, MICOS10, RPS15A, ZNF219, ARHGAP32, RAB13, MARS2, GAN, KLF9, STK26, FAM168B, MRPL45, AFF4, MTCL2, LGALSL, ELF3, RIOK2, SYNGR1, MNT, SSH3, CREG2, DEGS1, RANBP9, CDC5L, TRIM14, SLC7A3, TENM4, EXT1, B4GALT2, CHPF2, HNRNPD, IMP4, SNX13, NECAP1, FBXW4, PAK2, USP11, DNAAF2, SKA2, KLHDC2, ESRP1, EIF4EBP2, RAD21, RALBP1, NHP2, STK11IP, CCDC14, MAP3K2, CACHD1, ISOC1, CDC73, RTTN, CEBPA, TMED4, IFT74, SWAP70, DMD, CHTF8, ASAP3, STRAP, POGK, OLA1, YTHDF2, ANK3, ANGEL2, DDX20, YBX1, RFC1, LRP3, RBM22, CAMK1D, SAMD8, WIPI1, ACTR3, NADK2, TUBB6, KIAA0040, KIF21A, DDX47, RPF2, GGNBP2, MB21D2, ZBTB41, PDCD10, STMP1, STAG1, HSP90B1, CPNE2, TTC19, UTP20, IARS1, MAT2A, HNRNPA1, RDX, RETREG2, COG1, GCC1, ABHD16A, PRDX1, FOXO3, PSMC2, CDC42SE1, GRIPAP1, DLST, OBSL1, DYNLL2, PRDX6, HSBP1, NUP107, MCFD2, RWDD4, ABCE1, CRYBG1, HP1BP3, GTF2E2, POLR1F, GALNT2, LYSMD3, REL, MTMR9, RPS6KB1, ITPRIPL2, SKIC2, CNST, TNK2, SLC15A3, CAMKMT, CADPS, MTUS1, SAV1, RNF44, VAMP3, RIMOC1, SPRING1, MRPS18B, SMU1, IRF2BP2, RAD50, VPS26A, GSTM3, SNRK, SPINK2, DLGAP4, COL15A1, MAOB, MAPK6, LRRK1, TSLIG3A, MAGOH, LZTS2, RHEB, LRIG1, GPN3, CCT4, ARL15, GPR137B, ZFC3H1, MRPL19, EPCAM, ATIC, EFNA5, SLC25A33, THTPA, RAB31, KCNH2, PNN, COPS7B, SMAD7, RHOBTB1, EIF1AD, IMPACT, ESR1, AXIN2, MED14, PAK6, CALCRL, MARVELD1, ARAP2, KCTD15, RAB10, ARMCX4, ANKRD17, SLC17A5, EFNB2, TSPAN7, ABAT, DERL2, SETD7, DIP2B, PAXIP1, COASY, AASDHPPT, SPOPL, SRPK1, HSPG2, MKLN1, SF3B3, ABHD14A, RNF123, ZNF24, RAB3B, FOS, PSIP1, GAS7, BAG3, WEE1, TXNDC5, LPAR3, SDAD1, MTDH, SMG5, LNPEP, ARF3, JOSD1, UGDH, GNL3L, BUD13, CELF1, NAPG, SNAP29, PCDH7, KICS2, ANP32B, PIGS, UBXN2B, PSMB3, SP3, H1-4, PARP1, NFKBIA, NMD3, RPL3, CISD3, GNG10, DDOST, WBP11, DTWD2, NUDT21, TSTD1, GRN, POLR2K, RPL37A, NDUFC1

Column: 40659_2025_642_MOESM6_ESM.xlsx-Table9_Comparison_H_and_L_P-NO-Unnamed_5
Genes (681): VWA3A, H2AZ2, NT5DC1, SPRYD3, PM20D2, LIN9, VMP1, AMER2, SOX7, MAPRE2, SSR2, ANXA2, TP53INP2, HELLS, AMD1, HSPA4, KCNH3, TMEM43, CREB3L1, DYNLT2B, MZT1, CTSF, DNAJB13, HNRNPAB, RPL9, CCDC69, MYO1C, AHDC1, GAS2L2, NDC80, DDR1, MCM4, SPAG6, SOX17, TMSB10, ADH5, SKA3, OXCT1, RPP30, PRPS1, SERPING1, TNS1, SLC36A4, CCDC82, PAICS, IFT57, SLC25A11, NDUFV2, CD63, RAPGEF5, TRIM8, CTH, DTNA, TMBIM1, TF, CREBL2, CTDSPL2, PGK1, ENKUR, TSHZ1, SRSF1, ANKRD29, CAVIN3, CARNMT1, MMP26, POLE2, GNAI2, KCNK12, SYNPO, PSMD3, DRC1, ENDOD1, UBE2N, FUCA1, NUP160, RHOBTB3, PTPRU, LZTFL1, PDSS2, PKHD1L1, RYBP, AZIN1, MCM6, MAML2, CST3, CIMIP2B, FANCB, DHRS7, NOC3L, DLX1, CSN2, RAB3IP, RAD23B, CCDC180, POMC, CCDC102A, PKHD1, FAM13A, KRT82, IDE, ZNF367, PRR15, SMARCC1, ATP5F1A, SOCS4, DCK, DSP, PRDX3, ATP5MC3, PSMA1, UNC119, CAT, OTUD6B, NPR1, PNPT1, ATR, CKS1B, ZFP91, RAB6B, PCLAF, LIN7C, STIL, USP13, FKBP4, CDK1, PHF24, TRIM29, LRRC23, NOP16, CFAP126, HDAC9, PKP2, GPX3, TYMS, LRRC40, ZHX2, DRC7, ABCC1, PNP, TBX2, LRRC51, TEX9, TACSTD2, DLX5, RNF181, KHDRBS3, CENPA, CFAP69, CCDC88C, ATP5F1B, MCM5, TENT5B, WDR12, NUP155, NES, CCNC, LMO2, CMTM5, GAREM2, ARHGEF17, TUBA1B, IQCK, STOX1, SLC26A7, PEX6, HOXB2, GSTCD, GOLM1, RSU1, MARK1, ARF4, SPAG16, NCAPG, ESCO2, DNAH3, DNAH9, MAOA, ALDH1L2, EIF4E, OTULIN, CAMK2N1, DNAL4, NAMPT, ARHGAP27, SPAG8, EIF5B, ALDOB, AKR1B1, CFAP52, B4GALNT2, CNN3, TPT1, RHOC, PSMC6, NRIP3, ZCCHC12, ULK4, SELENOM, DDX21, CA4, ABTB3, CCNB1, TMEM33, STX12, MYO1D, RPL26, ETNK1, CHP2, FAM81B, PRRC2C, HSPD1, PGAM1, PIH1D2, CD109, NEIL3, TFRC, RCL1, TRAIP, RPF1, PPM1H, PPP2R5E, LUC7L3, RCC1, RRM1, ATP10A, GARS1, ANKFN1, TMEM64, CBFB, DIPK2A, NUCKS1, HROB, MGAT5, H1-1, ZNF503, GATA6, DLAT, RPS27, NXPE1, MMP7, NFKB2, KDM6B, KIF18B, TUBB, CAV2, PPIA, STC2, MTHFD2, AGAP3, RARA, RBP1, PHLDA3, GSR, OSTF1, DDX5, KNSTRN, PHB2, TCN2, BARX2, NCAPD2, LAPTM4B, ARHGAP11A, JDP2, KIFC1, SFXN3, CDK6, EIF5A, NPY, ATP2B4, HYDIN, PGR, NUP58, OVGP1, MAPK4, ESR2, EIF2S2, ECE1, NLRC5, PPP2R1B, HEY2, METAP2, SYNPO2, WDR19, MGLL, GABARAP, SLC25A32, KBTBD8, NIM1K, PLEKHG2, VCP, IRX3, SYPL1, TAF1D, PLEKHO2, MOB1A, SNRPA1, SLC35A4, WDR82, MED28, TEKT1, NCKAP5L, YPEL2, PRKCI, SEMA3F, S100A11, AP1S3, STOML2, HINT1, DBR1, CKAP2L, SNRPF, DNAH5, CAND1, RERE, RUMY1, DNAI1, ANKRD66, RASSF9, NDFIP2, SMAD3, CENPF, DYNC2I1, TSPAN1, SSX2IP, ASPM, MTHFD1L, CFAP221, CALCOCO1, CFB, TMEM232, GIGYF1, CXCL16, CCNB2, ITM2C, ITGA3, BBS1, KIF5B, CSRP1, TEKT3, SSR3, HMGN5, FAM120A, ZRANB2, CTPS1, EHD4, SHROOM3, MYO5B, HNRNPC, ETF1, CDKN1A, BRIP1, CPSF2, F3, DNAJC9, DRC5, HMGA1, MAD2L1, PRPF19, PANK3, EFS, RRP15, GABARAPL1, HOXC4, PPP1CC, SGO2, SPAG17, CAVIN1, RBM25, SMC2, DBI, TNFSF10, CHST1, WT1, CHCHD6, DROSHA, PDIA5, RGS22, AMOTL2, GAS2L3, PHTF1, HIBCH, MRPL35, TIMM8A, CFAP44, IRAK1BP1, DAW1, DLX6, DNAJB4, MREG, LPL, PLCB1, PFN1, RAD51, CYP27A1, SPP1, PPM1B, VCL, MBNL3, HNRNPDL, FGD5, LRRC59, ERCC6L, PCNA, LBR, FMO1, DEPDC1B, PRIM2, CCDC39, POLQ, ZNF385A, WDR49, SRSF3, NUB1, IMPDH2, DNAAF6, MAK16, RRS1, MOSPD1, PINK1, VDAC2, NID2, MGAT3, OGFOD1, VAMP8, SASS6, JUN, BUB1, LACTB2, PLCL2, CDC7, NCBP1, CCDC81, BDH1, SF3B5, GRIN3A, SLC15A2, NOL4L, CFAP91, ZMYND12, NOPCHAP1, DNAH2, SPATA17, BPNT2, TAPBP, MMGT1, HNRNPA3, SNRNP40, SPINT2, ARL4D, MT3, CS, KIZ, ZDHHC21, USP14, MTAP, YKT6, FUNDC1, CNOT9, ODAD4, DNAH1, MNS1, ALDH4A1, JMY, POU2F1, ARAP1, IGSF8, CIMAP3, SPTSSA, RFC5, HFM1, FRMPD3, BICD1, WDHD1, IER3, RORC, EIF2B2, FDPS, S100A6, CCDC146, TRAM1, MARCKS, ZMYND10, SUV39H1, ATAD2, PA2G4, KLHL14, MAPK1IP1L, DDX39B, NONO, PCYOX1, DUSP16, ZYX, MTHFD1, PDK1, TOP2A, CATIP, GEN1, SPA17, PHGDH, INAVA, TPPP3, ARMC3, KIF11, E2F1, BUB1B, MMS22L, KIF20A, JADE2, CDS1, PLAA, RPL31, NCAPG2, LSM3, PSAT1, EIF2S1, BTG2, OTUD7B, ZNF704, DNAL1, SPEF1, MYCBPAP, PKP1, E2F7, PRELP, DUSP1, DNAH7, PDZD2, INTS2, BCL2, EFHC1, ILF2, ALDH1A2, DLGAP5, BYSL, NENF, ANP32E, EIF2S3, NSL1, DNAH11, DHX15, TTN, SDCBP, DYNC2H1, AK9, TACC2, SNTB2, NCALD, SELENOH, GTF2A1, TXNIP, MYOM3, FAM216B, EGLN3, WDR86, HPRT1, HSPB1, RSPH3, ERMN, KIT, ESPL1, CFAP53, PCLO, WDTC1, EIF1AX, LYPLA1, NHLRC2, PIM1, JHY, KPNB1, RPL39, NUP205, CKS2, BCAS3, GOT1, PDE12, GAS1, FBXO5, SLC2A12, HIVEP1, RNF149, KIF14, ABTB1, DBF4, POLD2, CCND2, PNRC1, LRRC58, B2M, GNG4, YPEL3, SMS, HSPA9, LIX1L, RPS12, CAPSL, CASP2, SSB, AUTS2, HNRNPL, MSX2, POLA1, PDSS1, GOT2, RRAGD, SH3RF3, DNER, SAT1, POP5, VWA3B, PLD5, DHFR, RPIA, HEG1, XPNPEP1, SGO1, RCN1, GTF2E1, AKAP14, SELENOK, PLXNB1, SMC4, ARL6, CAVIN2, CAPN6, PREP, WWC2, ZFP36L1, NTN4, DNAJC27, PSMD6, NUS1, TIPIN, TC2N, NPM1, GAB2, SLIT3, MSN, ANXA1, CFAP144, MUC15, ERGIC3, CCDC3, MYH9, USP53, RAB28, NARS1, SLC46A2, CCNA2, NDC1, TMEM212, SATB1, VAT1, CCDC77, RNMT, TOGARAM2, OTUD1, ZGRF1, GPHN, RPS23, SF3B1, MAP1A, TBC1D9, DNAH6, SNTN, TDG, PLK1, ITGB5, PSMD14, CFAP45, SLC16A9, MKX, SPAG1, YWHAZ, THOC3, NUP54, UBE2K, MAPK1, TCF19, MAP3K19, FKBP3, CBX7
